Paper: PMC10042281
Gene lists read by software from the paper's tables and supplementary files (Rummagene). Names were converted to human gene symbols, whatever the organism studied; row order is not kept.

Column: pgad073.nxml--Gene
Caption: test, edgeR quasi-likelihood F test, and limma.zoom, each implemented as Bioconductor modules in R (28–**3**)  Genes differentially expressed between tumors from vitamin D-deficient and vitamin D-replete PHPT patientsEPB41L3MAPK8IP1GABBR1TNFSF10IPMKSGK1AMPD3PPARGC1AMAL2SERINC2YIF1ACOL6A6SEZ6L2KCNJ13GLSSFT2D1MELTFNAV2LARGE2SYT11RGS9COL13A1AIF1LPLATAFAP1L2S100A14
Genes (26): GABBR1, NAV2, IPMK, PPARGC1A, LARGE2, MAL2, GLS, PLAT, COL13A1, SEZ6L2, YIF1A, SYT11, MELTF, SGK1, MAPK8IP1, AIF1L, AMPD3, SERINC2, AFAP1L2, RGS9, S100A14, COL6A6, KCNJ13, TNFSF10, EPB41L3, SFT2D1
